Source: Rummagene, which extracts columns of genes from supplementary tables. Genes are given as human symbols even where the study used another organism, and not in the table's order.

Genes (7): ERCC1 ERCC2 ERCC3 ERCC4 ERCC5 ERCC6 ERCC8
Column: BMRI2018-6204684.nxml--Genes
Caption: with clinical stage (Table 1), differentiation (Table 2), treatment (Table 3), and HER2 status (**Table 4**)  The prognostic value of the mRNA expression of ERCC in HER2 status GC patientsERCC1ERCC2ERCC3ERCC4ERCC5ERCC6ERCC8

Paper: PMC6207904
